Paper: PMC12615655
Source: Rummagene, which extracts columns of genes from supplementary tables. Genes are given as human symbols even where the study used another organism, and not in the table's order.

Column: 41598_2025_23468_MOESM1_ESM.pdf-1-Gene
Genes (41): CEP192, BMI1, ANKS6, CD44, GLCCI1, EHMT1, CLEC9A, ATP1A3, LINGO3, CRACR2A, BAIAP2L2, COMMD3-BMI1, ABR, KIAA1549, AMOT, FARP2, BCAS4, CLCN5, KLRG1, CEP72, EPN1, DNMT3B, FBN1, CROCC2, COL8A2, CRTC3, LAMA5, DGKH, CLDND2, HIVEP3, KHDC1, CLEC11A, INPP5B, LPO, F2R, ACVR2B, CD96, GAPDH, CPNE8, BMP8B, CYP2U1

Column: 41598_2025_23468_MOESM1_ESM.pdf-2-MALAT1
Genes (41): TBCD, STXBP5, TIAM1, PFKM, SH3PXD2B, PPP1R9B, PIF1, PAQR6, TPPP, ZNF263, TXNIP, PLXNA1, RACK1, TMEM213, TRIP10, SLC29A2, PPIE, ZG16B, TPM1, ZNF532, TRO, SAMD11, VSTM1, MAMDC2, ZHX3, QRFP, XKR6, RBFOX2, TMEM273, MPO, RPS6KA1, SLC25A23, SPATS2L, TUBG2, STK25, XYLB, MRPL42, SCAMP5, MGST1, PI4KA, NEIL1

Column: 41598_2025_23468_MOESM1_ESM.pdf-3-Gene
Genes (41): ARMCX5-GPRASP2, ARAP2, ATP8B4, ATP8B3, BIN1, CELSR1, ARHGEF17, CD34, CD74, CASK, ADCY3, CAT, AMPD3, CAB39L, APOL3, ANPEP, BMAL1, C8orf88, AAK1, ATP10A, ABLIM1, CATSPER2, CIITA, ABCG1, CNGB3, AKAP19, BCL2L14, BAALC, CALN1, BRF1, ABCB1, CDC42BPA, CCDC24, AGBL2, CLMB, CCDC136, COBLL1, C16orf46, CA5B, ARHGEF10, COL24A1

Column: 41598_2025_23468_MOESM1_ESM.pdf-4-COL6A2
Genes (38): CUL4A, GATA3, CRYBG3, GNAI1, GPRC5B, GRAP2, ERG, F2RL1, ELOVL7, DLGAP3, GGTA1, ESAM, GBP4, FBXO22, GNL3, FBLN5, DUSP1, FIS1, FOXO1, GNG11, DAZAP2, EFNB1, CYFIP2, FAM124B, DGAT1, CRELD2, DIPK1B, DGKE, FANK1, CTTN, DTWD2, GPR34, CRHBP, GPRASP1, EGFL7, DMXL2, GBP5, FGFBP2

Column: 41598_2025_23468_MOESM1_ESM.pdf-5-GYPC
Genes (35): HSD17B4, BRD10, HLA-B, KCNA3, MAN1A1, IFT140, IQCK, IGF2BP3, ISG20, LGMN, IL6ST, HLA-DPB1, IFI44, HIBCH, LMLN, LDOC1, HLA-DPA1, MCOLN2, LRP6, H2BC4, HLA-DRA, INHBA, HPGD, IFI16, H1-0, LAPTM5, MAP6D1, JUN, IQSEC2, HAL, LTB, DRC9, IL12RB2, KANK1, HOMER3

Column: 41598_2025_23468_MOESM1_ESM.pdf-6-MEF2C-AS2
Genes (39): PRKCH, PREP, PPP1R26, MMP28, NECAB1, MLYCD, PIWIL4, MITF, PRR5, PBX3, MN1, NREP, NEK11, PAK1, MREG, PREPL, MON1A, PROM1, MX1, PEAR1, MRPL33, MLANA, MMP19, NPR3, MYRIP, OTULINL, NAV1, NEDD4L, OCEL1, PPHLN1, OIP5, NRG4, NOXRED1, PRICKLE1, PAWR, PRR5L, PSMB8, NHSL1, MTAP

Column: 41598_2025_23468_MOESM1_ESM.pdf-7-PSMB9
Genes (41): SNX33, SLC41A3, SV2A, TAP1, RAB8A, SAMD15, SYNE2, RNF217, SUSD3, RBKS, SPRY1, TAL1, SCN1B, SLC6A9, SYN3, STOM, RNF130, SLC37A3, RFX8, SMAGP, QPRT, SCD, RORA, SCRN1, PTGFRN, ST3GAL3, SLC39A11, SLC39A8, ROBO4, SLC2A9, RIPOR3, RAMP1, SERPINB6, RTN1, SIAE, SHANK3, RABGAP1L, SCARF1, SPAG16, PXDC1, RDX

Column: 41598_2025_23468_MOESM1_ESM.pdf-8-TBCK
Genes (22): TSPAN7, TMC6, ZNF662, VSIG2, TMEM204, YEATS2, TMED7-TICAM2, TP53I11, TMC4, TBXAS1, TRPS1, ZBP1, TGFBR3, TSPAN18, ZNF626, YPEL4, TIMP3, TC2N, ZC3H12C, USP54, TRH, TMC8
